Source: Rummagene, which extracts columns of genes from supplementary tables. Genes are given as human symbols even where the study used another organism, and not in the table's order.

Genes (30): AARS1, ABCA1, ABCC8, ACE, ACOX1, ACP5, ACVR1B, ADCY1, ADCY5, AGT, ALDH2, ALDOA, AMPH, ANGPTL4, ANK1, ARCN1, ARG2, AURKB, BCAT1, CACNA1B, CACNA1C, CCR7, COL1A1, COL1A2, EDNRA, FOSL1, GRIA1, H1-10, H2AC11, IFIT2
Column: 13073_2016_347_MOESM4_ESM.xlsx-TSC2-HoVsWT-RNAsigGeneSets-Unnamed_8

Genes (31): ABCC9, ACOX2, ACVR2A, ADCY5, ADRA2A, AGT, AGTR1, AKR1A1, ALDH9A1, AP2A1, ARCN1, BCAT2, BHLHE40, BPGM, BUB1, CACNA1C, CALM3, CARS1, CCNA2, CHRNA4, CHUK, COL1A2, COPA, FOSL2, FOXJ1, GRIA1, GRIA2, H1-5, H2AC14, ICAM1, IRF1
Column: 13073_2016_347_MOESM4_ESM.xlsx-TSC2-HoVsWT-RNAsigGeneSets-Unnamed_9

Genes (33): ACOX3, ACVR2B, ADCY7, AGTR1, AKAP9, ALDOA, AP2A2, ATP1A3, BUB1B, CACNA1D, CALM3, CAMK2B, CAV1, CCNB2, CEBPB, CHRNA4, COL4A1, COPB1, DAGLA, DARS1, ENO1, EPAS1, GRIA2, GRIA3, H1-2, H2AC15, HLA-A, HLA-DMA, IARS1, IL13RA1, IRF9, KITLG, MAOB
Column: 13073_2016_347_MOESM4_ESM.xlsx-TSC2-HoVsWT-RNAsigGeneSets-Unnamed_10

Genes (33): ADRA1B, ALDH2, APLNR, ATP1B2, BPGM, CACNA1B, CALM3, CAMK2B, CDK5R1, CEBPD, CHRNA4, COL1A1, COPA, COPB2, CREBBP, ELN, ENO3, EZR, FAAH, GNAI1, GRIA3, GRIA4, H1-10, H1-3, H2AC16, HLA-DMA, HLA-DPB1, HMOX1, IL13RA2, ISG15, KNL1, TGFB2, VARS1
Column: 13073_2016_347_MOESM4_ESM.xlsx-TSC2-HoVsWT-RNAsigGeneSets-Unnamed_11

Genes (33): BBOX1, CACNA1B, CACNA1C, CBX5, CDKN1B, CEBPG, CHRNA4, CNGB1, COL1A2, COPB1, COPG1, CREB1, DNM1, ENO1, FOSL1, GNAI1, GNAO1, GRIA4, GRIK1, H1-5, H1-6, H2AC11, H2AC17, HBEGF, HK2, HLA-DPB1, IARS1, IL4R, JUN, LOX, PCLO, PTPN1, TNFRSF1A
Column: 13073_2016_347_MOESM4_ESM.xlsx-TSC2-HoVsWT-RNAsigGeneSets-Unnamed_12

Genes (32): CACNA1C, CACNA1D, CDC20, CHRNB4, CHUK, COPB2, COPZ2, CPT1A, CREB1, CREBBP, EDNRA, ENO3, FOSL2, FXYD7, GABBR1, GNAO1, GNAS, GRIK1, GRIK2, H1-2, H2AC14, H2BC3, IGFBP4, IL6R, IRAK1, JUNB, MDH1, NAMPT, PRKACB, PTPN11, SH3GL2, SOCS1
Column: 13073_2016_347_MOESM4_ESM.xlsx-TSC2-HoVsWT-RNAsigGeneSets-Unnamed_13

Genes (31): CACNA1D, CACNB1, CENPE, COPG1, CPT2, CREB1, CREBBP, FOSL1, GABBR2, GNAI1, GNG2, GOLGA2, GPD1, GRIK2, GRIK4, H1-3, H2AC15, HCN1, IL6ST, ITGA5, JUN, MAF, NARS1, P4HA1, PC, PDK1, PREB, PRKAR1B, SNAP25, SOCS1, STAT1
Column: 13073_2016_347_MOESM4_ESM.xlsx-TSC2-HoVsWT-RNAsigGeneSets-Unnamed_14

Genes (31): CACNA1H, CADM1, CENPF, COPZ2, CROT, FOSL2, FOXO1, GABBR1, GABRA1, GNAO1, GNG3, GOLGA5, GRIK4, GRIK5, H1-6, H2AC16, HCN2, HK2, ITGB1, JUN, JUNB, NFKBIA, P4HA2, PCK2, PRKAR2B, RHOQ, SERPINE1, STAT1, STAT6, STX1A, VARS1
Column: 13073_2016_347_MOESM4_ESM.xlsx-TSC2-HoVsWT-RNAsigGeneSets-Unnamed_15

Genes (31): CACNA1I, CASK, FOXO3, GABBR2, GABRA4, GNG2, GNG4, GPX1, GRIK5, GRIN1, H2AC17, H2BC9, HCN4, ICAM1, INCENP, JUNB, LAMB1, LAMC2, MPI, NFKBIB, P4HA3, PFKL, PLEKHA3, PRKCA, RAB1A, SAR1A, SLC16A1, STAT2, STAT4, STXBP1, WARS1
Column: 13073_2016_347_MOESM4_ESM.xlsx-TSC2-HoVsWT-RNAsigGeneSets-Unnamed_16

Genes (28): CACNA2D1, CASKIN1, GABRA1, GABRB3, GNAS, GNG3, GNG7, GRIN1, GRIN2A, H2BC3, IL6R, KCNA3, KNTC1, LAMC1, NCAPD2, PFKL, PFKP, RAPGEF4, SAR1B, SCD, SCP2, SERPINE1, SLC2A1, STAT6, SYT1, TBC1D20, TNFRSF1A, YARS1
Column: 13073_2016_347_MOESM4_ESM.xlsx-TSC2-HoVsWT-RNAsigGeneSets-Unnamed_17

Genes (26): CACNA2D2, CNTNAP2, GABRA4, GABRG1, GNG4, GRIA1, GRIN1, GRIN2A, GRIN2B, H2BC11, IL6ST, KCNA4, LAMC2, MAD2L2, NCAPG, PFKP, PGAM1, PRKACB, RIMS2, SCP2, SEC13, TH, THBS1, TNFRSF1A, USO1, VEGFA
Column: 13073_2016_347_MOESM4_ESM.xlsx-TSC2-HoVsWT-RNAsigGeneSets-Unnamed_18

Genes (23): CACNB1, CNTNAP4, GABRB3, GABRG2, GNG7, GRIA2, GRIN2A, GRIN2B, GRIN2D, H2BC13, IRF1, KCNB1, MMP10, NCAPG2, NEK2, PGAM1, PGAM2, PRKAR1B, RYR2, SEC23A, SLC22A5, TMSB4X, VAMP2
Column: 13073_2016_347_MOESM4_ESM.xlsx-TSC2-HoVsWT-RNAsigGeneSets-Unnamed_19

Genes (22): CACNB2, EPB41, GABRG1, GNAI1, GRIA3, GRIN2B, GRIN2D, GRM2, H2BC14, H2BC9, JUN, KCNB2, KCNJ3, MSN, PGAM2, PGK1, PLK1, PRKAR2B, SEC23B, SMC2, SNAP25, TNC
Column: 13073_2016_347_MOESM4_ESM.xlsx-TSC2-HoVsWT-RNAsigGeneSets-Unnamed_20

Genes (19): CACNB4, FCHSD2, GABRG2, GNAO1, GRIA4, GRIN2D, GRM2, GRM3, H2BC15, JUNB, KCNC1, KCNJ5, NID1, PGK1, PKM, SEC24A, SMC4, SPC25, STX1A
Column: 13073_2016_347_MOESM4_ESM.xlsx-TSC2-HoVsWT-RNAsigGeneSets-Unnamed_21

Genes (19): CACNG4, GNAI1, GNAQ, GRIN1, GRK6, GRM3, GRM4, H2BC11, H2BC17, KCNC2, KCNJ6, MCL1, PGM1, PLAU, SEC24C, SNAP25, TOP2A, TPI1, UNC13A
Column: 13073_2016_347_MOESM4_ESM.xlsx-TSC2-HoVsWT-RNAsigGeneSets-Unnamed_22

Genes (17): CACNG5, GNAO1, GRIA1, GRIN2A, GRM4, GRM5, H2BC13, H2BC21, KCNC3, KCNJ2, NFKBIA, OPRM1, PKM, SEC24D, SERPINE1, TOP2B, VAMP2
Column: 13073_2016_347_MOESM4_ESM.xlsx-TSC2-HoVsWT-RNAsigGeneSets-Unnamed_23

Genes (15): CACNG7, GNG2, GRIA2, GRIN2B, GRM5, GRM7, H2BC14, HMGB2, KCNC4, KCNJ3, PLAU, PRKACB, SEC11C, SEC31A, SLC2A1
Column: 13073_2016_347_MOESM4_ESM.xlsx-TSC2-HoVsWT-RNAsigGeneSets-Unnamed_24

Genes (13): CALM3, GNG3, GRIA3, GRIN2D, GRM7, GRM8, H2BC15, KCND2, KCNJ5, LMNB1, PRKAR1B, SLC2A10, STAT1
Column: 13073_2016_347_MOESM4_ESM.xlsx-TSC2-HoVsWT-RNAsigGeneSets-Unnamed_25

Genes (13): CALY, GNG4, GRIA4, GRM5, GRM8, H2BC17, KCND3, KCNJ6, PFAS, PRKAR2B, SLC2A3, SYT7, TLR4
Column: 13073_2016_347_MOESM4_ESM.xlsx-TSC2-HoVsWT-RNAsigGeneSets-Unnamed_26

Genes (10): CAMK2B, GNG7, GRIN1, GRM7, H4C5, KCNF1, MPP1, SLC1A1, SLC2A8, TNFRSF1A
Column: 13073_2016_347_MOESM4_ESM.xlsx-TSC2-HoVsWT-RNAsigGeneSets-Unnamed_27

Genes (11): CAMK4, GRIN2A, H4C12, KCNH3, KCNJ3, MARCKS, MYO16, SLC17A8, SLC1A3, TPI1, VEGFA
Column: 13073_2016_347_MOESM4_ESM.xlsx-TSC2-HoVsWT-RNAsigGeneSets-Unnamed_28

Genes (9): CASK, GRIN2B, H2BC21, KCNH5, KCNJ5, NRXN1, PRKACB, SLC1A1, SLC38A3
Column: 13073_2016_347_MOESM4_ESM.xlsx-TSC2-HoVsWT-RNAsigGeneSets-Unnamed_29

Genes (9): CHRM2, GRIN2D, IGSF1, KCNH7, KCNJ6, NRXN2, PRKAR1B, SLC1A3, SLC6A9
Column: 13073_2016_347_MOESM4_ESM.xlsx-TSC2-HoVsWT-RNAsigGeneSets-Unnamed_30

Genes (8): CREB1, GRM5, INHBB, KCNH8, OPRM1, PDZD2, PRKAR2B, SLC38A3
Column: 13073_2016_347_MOESM4_ESM.xlsx-TSC2-HoVsWT-RNAsigGeneSets-Unnamed_31

Genes (7): CXCR4, KCNIP1, KCNJ3, PRKCA, SIN3A, SLC6A1, STX1B
Column: 13073_2016_347_MOESM4_ESM.xlsx-TSC2-HoVsWT-RNAsigGeneSets-Unnamed_32

Genes (5): DLG4, KCNIP4, KCNJ5, PRKCB, SNAP25
Column: 13073_2016_347_MOESM4_ESM.xlsx-TSC2-HoVsWT-RNAsigGeneSets-Unnamed_33

Genes (6): GABBR2, KCNJ2, KCNJ6, SCN1A, STX1A, SYN1
Column: 13073_2016_347_MOESM4_ESM.xlsx-TSC2-HoVsWT-RNAsigGeneSets-Unnamed_34

Genes (5): GABRA1, KCNJ3, PLCB4, SDC3, VAMP2
Column: 13073_2016_347_MOESM4_ESM.xlsx-TSC2-HoVsWT-RNAsigGeneSets-Unnamed_35

Paper: PMC5031259
